Paper: PMC2925070
Source: Rummagene, which extracts columns of genes from supplementary tables. Genes are given as human symbols even where the study used another organism, and not in the table's order.

Column: 10337_2010_Article_1696.nxml--System_no
Caption: two separate sub-matrices: the training set matrix and external testing set matrix. Out of 1**6**  Statistical parameters of the QSRR models obtained using different molecular descriptorsRMSS1S4S6S8S10S11S12S13S14S15S16S17S20S21S22S24S26S27
Genes (10): RPS24, PSMD1, RPS20, RPS16, RPS21, RPS13, RPS17, RPS15, RPS26, RPS27
